Gene lists read by software from the paper's tables and supplementary files (Rummagene). Names were converted to human gene symbols, whatever the organism studied; row order is not kept.

Genes (12): BHLHA15, CIBAR1, CLIC4, CORO1B, CRB3, DNAJB4, HECTD2, ID4, OGN, SH3BGRL, SLC33A2, ZNF483
Column: ijms-24-09282.nxml--Gene_Name; ijms-24-09282.pdf-0-Unnamed_0; ijms-24-09282.pdf-1-Unnamed_0
Caption: based on a logistic regression algorithm. The results of the analysis are presented in **Table 2**  Results of ROC analysis based on the logistic regression algorithm for test data based on a cohort of Russian patients with high-risk LPCa and LAPCa, considering the TMPRSS2-ERG molecular subtype. LAPCa—locally advanced prostate cancer, LPCa—localized prostate cancer, AUC—Area Under Curve, CI—confidence interval, grey background—downregulated genesAUC (CI, 95%)BHLHA15CIBAR1CLIC4CORO1BCRB3DNAJB4DNM3OSEEF1A1P5HECTD2ID4MFSD3MIR222HGOGNRPLP0P6SH3BGRLZNF483

Paper: PMC10253008
